Paper: PMC5423137
Gene lists read by software from the paper's tables and supplementary files (Rummagene). Names were converted to human gene symbols, whatever the organism studied; row order is not kept.

Column: MOL2-10-1595.nxml--Unnamed_0
Caption: multivariate analyses adjusting for the clinico‐pathological characteristics of age, sex, PS, histology and stage (**Table 4**)  Membrane‐bound proteins as prognostic biomarkers based on the expression levelHRNY‐ESO‐1EpCamCAIXCD13EGFRPLAPCD276AREGHER2
Genes (26): ANPEP, AREG, BSG, CD14, CD151, CD276, CD37, CD63, CD81, CD82, EGFR, ERBB2, ERBB3, ERBB4, F3, HSP90AA1, HSPA5, L1CAM, LRP1, MCAM, MRC1, MUC1, MUC16, NCAM1, SFTPD, TSG101

Column: MOL2-10-1595.nxml--Marker
Genes (7): ANPEP, AREG, CA9, CD276, EGFR, ERBB2, HR
